Paper: PMC13335869
Gene lists read by software from the paper's tables and supplementary files (Rummagene). Names were converted to human gene symbols, whatever the organism studied; row order is not kept.

Column: ADVS-9999-e15158-s001.xlsx-S12-Supplementary_Table_12_High-confidence_miR-18a-3p_targets_in_VEM_resistance_prioritized_by_TargetScore; ADVS-13-e15158-s001.xlsx-S12-Supplementary_Table_12_High-confidence_miR-18a-3p_targets_in_VEM_resistance_prioritized_by_TargetScore
Genes (140): ACP5, ACTR1B, ADAM12, ADCY9, AJAP1, ALDOC, ANO1, APOL1, ARHGAP23, ARHGEF10L, ARHGEF39, ATAD3B, ATOH8, ATP9A, AUNIP, B3GALT4, B4GALT1, BCL2L1, BTD, C21orf58, C3orf52, CAV1, CCDC71L, CCDC9, CCN6, CCND1, CDC25A, CDKN2D, CHEK2, CHI3L2, CHLSN, CKS1B, CLN6, CNTROB, COL4A1, CRIP2, CSF1, CSPG4, CYP2U1, DDAH2, DDR2, DENND6B, DKK3, DLC1, DMD, DOHH, DUSP4, DUSP9, DYSF, E2F2, EFEMP2, EPHA2, ETV4, EVI5L, FABP7, FADS2, FADS3, FAR2, FLNA, FLNB, FOSL1, GAB2, GAS7, GRB10, H2AX, HAUS5, HDAC11, HEBP2, HIC2, IBA57, ID4, IL17RD, INKA2, KCNK5, KLF15, LASP1, LPAR1, LPIN3, LZTS1, MAD2L2, MAZ, MGLL, MID1IP1, MMP2, MPP2, MRTO4, MSN, MTSS2, MVB12B, MXD3, MYL9, NBL1, NCAPD3, NME1, NMNAT2, NMT2, NRGN, NUDT1, PEA15, PEX10, PHF1, PIDD1, PLEKHO2, PPFIA4, PXDC1, RAPGEF3, RCAN1, RECQL4, RGS16, RNF152, RNF207, RNF26, ROBO4, SAMD11, SAPCD2, SDC1, SH3BP4, SH3RF3, SHF, SLC19A1, SNX8, ST3GAL1, STAC, SYNGR1, TAX1BP3, TBC1D16, TELO2, TIMP2, TMEM121, TMEM200B, TMEM97, TOMM40, TRAIP, TRPV2, TSC22D3, TSPAN4, UCN, VDR, VEGFA, XRCC3
